Paper: PMC11366892
Source: Rummagene, which extracts columns of genes from supplementary tables. Genes are given as human symbols even where the study used another organism, and not in the table's order.

Column: main.nxml-Table_2-Unnamed_0
Genes (5): EXT1, INS, SPP1, LMNA, INTU
